Paper: PMC11429188
Gene lists read by software from the paper's tables and supplementary files (Rummagene). Names were converted to human gene symbols, whatever the organism studied; row order is not kept.

Column: 13321_2024_Article_902.nxml-Table_1-NR
Genes (7): AR, ERAL1, NR1H4, NR1I2, PPARA, PPARD, PPARG
